Paper: PMC9761856
Source: Rummagene, which extracts columns of genes from supplementary tables. Genes are given as human symbols even where the study used another organism, and not in the table's order.

Column: mmc1.docx-2-Gene_abbreviation
Caption: Supplementary Tables and Figure
Genes (16): SCD, PLA2G5, ASAH1, PLA2G2A, AKT1, AKT2, PLA2G1B, SMPD2, PI4K2B, SPHK2, LYPLA2, SPHK1, PLA2G2D, LYPLA1, SCD5, FADS2
